Source: Rummagene, which extracts columns of genes from supplementary tables. Genes are given as human symbols even where the study used another organism, and not in the table's order.

Genes (8): CCSER1, IGF1, IGFL1, KHDRBS3, LCORL, LELP1, MCUB, NT5C1B
Column: 41598_2020_Article_63457.nxml--Unnamed_16
Caption: the binary effects model to account for the existence of genetic effect in each breed2**1**  Significant associations in the trans-breed GWASGPT, RECQLLELP1IGFL1LCORLKHDRBS3CCSER1IGF1ABCB11, G6PC2CCDC109BNT5C1B

Paper: PMC7162946
